Paper: PMC7061489
Gene lists read by software from the paper's tables and supplementary files (Rummagene). Names were converted to human gene symbols, whatever the organism studied; row order is not kept.

Column: NIHMS1529571-supplement-1529571_Supp_Tab1.xlsx-Human_Stomach-gene
Caption: in expression, seven encode gastrointestinal peptide hormones secreted by EECs12 (Figure 4b, Table 1, **Suppl. Table S1**)
Genes (534): A4GNT, ABCG8, ACOT2, ACSM1, ACSM6, ACTA2, ADAMDEC1, ADAMTS15, ADGRG2, ADGRG5, ADTRP, AFG2A, AKR1C2, AKR1C4, ALDOC, ALOX5, ANGEL1, ANO7, AOX1, APOA4, APOC1, APOL4, APOL6, ARHGEF26, ARHGEF37, ARSJ, ARX, ASCL1, ASPG, ASPHD2, ASRGL1, ATF3, ATOSB, ATP13A5, ATP1A2, ATP4A, ATP4B, AXIN2, B3GALT5, B3GNT6, B4GALNT2, BASP1, BATF2, BEND3, BICDL1, BIRC3, BLK, BMF, BPIFB1, BTK, C3, CA1, CA12, CA8, CABLES1, CALY, CAPN9, CARTPT, CCHCR1, CCK, CCL19, CCL20, CCL24, CCL5, CCN2, CD180, CD19, CD1C, CD22, CD27, CD36, CD48, CD5, CD79A, CD79B, CD83, CDCP1, CDH17, CDH2, CDX1, CDX2, CEACAM1, CEL, CELA2A, CES1, CGA, CGREF1, CHAC1, CHCHD10, CHGB, CHN2, CHRDL2, CHRNA5, CIROZ, CKM, CLDN5, CLPS, CLRN3, CLTRN, CMPK2, CMTM7, COL21A1, COL22A1, COL2A1, COL5A1, COL7A1, CPLX2, CPNE4, CPNE7, CPXM2, CR2, CRABP2, CRELD2, CRISPLD2, CSF2RB, CSTB, CTNNA2, CTRB1, CTSG, CXCL1, CXCL10, CXCL11, CXCL13, CXCL5, CXCL6, CXCL9, CYBA, CYP1A1, CYP1B1, CYP2C19, CYP2C9, CYP3A5, CYP4X1, DAB1, DDC, DDX60L, DEFB1, DEPP1, DERL3, DHRS9, DIO2, DMBT1, DNAJC12, DOK3, DPP4, DPP7, DPYD, DUOX1, DUOX2, DUOXA2, DUSP4, ECHDC3, EDN1, EEF1A2, EFR3B, ELAPOR2, EME2, EMP1, ENTPD8, EPHA2, EPHB2, EPHX3, EPS8L1, EPSTI1, ERO1B, ESRRG, ETS2, ETV1, ETV7, F2RL1, F3, FABP1, FADS2, FAM111B, FAM181B, FAM20A, FAM3D, FAM43A, FCAMR, FCER2, FCMR, FCN1, FCRL2, FCRL3, FCRL4, FCRL5, FCRLA, FDCSP, FFAR1, FGA, FGFBP1, FN1, FNDC1, FOSL1, FRMD1, FRMD3, FST, FSTL4, FUT2, FUT6, FZD8, GABRP, GALNT13, GAST, GBP1, GBP4, GBP5, GC, GCK, GDA, GGT1, GHRH, GHRL, GIPR, GJA1, GP2, GPA33, GPBAR1, GPR142, GPR15, GPR155, GPRC5C, GPX7, GRK3, GSTA1, HAP1, HAPLN1, HBB, HDAC9, HECW2, HEPACAM2, HEY1, HHIP, HK2, HLA-DOB, HLA-DQA1, HLA-DQB2, HLA-F, HMGCLL1, HRCT1, HSPA4L, ICAM2, ICAM3, IDO1, IFI27L2, IFI44, IFI44L, IGFBP3, IGLL5, IGSF3, IL16, IL1B, IL1RN, IL22RA1, IRAG2, IRF4, IRX2, ISL1, ITGA2, ITGB6, JAG1, JSRP1, KCNH8, KCNJ16, KCNK16, KCNK17, KCNMA1, KIAA0319, KIRREL2, KIT, KLHL6, KLK1, KLK11, KRABD1, LAMA3, LCN2, LGALS2, LGALS9B, LHPP, LILRB1, LILRB5, LIPF, LIPG, LMX1B, LRP4, LRRC31, LRRC8A, LTB, LTF, LY6K, MAB21L4, MAFF, MALL, MAMDC2, MAOB, MCOLN3, MEI1, MEP1A, MFSD2A, MGAM, MIF, MISP, MME, MMP1, MMP10, MMP7, MMP9, MRO, MS4A1, MS4A2, MSR1, MT1E, MT1G, MT1M, MT1X, MT2A, MTCL1, MUC20, MUC4, MXD1, MYBPC1, MYBPC2, MYD88, MYEOV, MYOCD, MZB1, NAALADL2, NCF4, NDUFA6, NDUFB2, NECAB2, NES, NEURL3, NKX6-3, NLRC5, NLRP7, NMUR2, NOMO3, NOXO1, NPY1R, NQO2, NRG1, NUDT2, NUPR1, OAS3, OASL, ODAM, OLFM4, OTC, P3H2, PARP14, PAX5, PAX6, PCSK1N, PCSK2, PCSK6, PDE4C, PDZK1, PEG10, PENK, PER3, PFN2, PGA3, PGA5, PHLDA2, PHLDB2, PIR, PIRT, PLA2G2A, PLA2G2D, PLCG2, PLEKHB1, PLEKHG5, PLEKHG6, PLEKHH2, PLXNA3, PMM1, PNLIP, PNLIPRP2, PNP, PNPLA3, POLR3K, POU2AF1, POU2F2, PPARD, PPP1R14D, PRAP1, PRPH, PRR4, PRRT2, PRRX1, PRSS1, PRSS2, PSCA, PTGDS, PTGER4, PTPRCAP, PXDN, QRFPR, RAB6B, RAC2, RASSF6, REG3A, REG3G, RFTN1, RGS7BP, RHPN2, RNASET2, RNF186, RPL41, RPRM, RPS17, RPS27, RSAD2, RTN1, S100A9, SAA1, SAMD5, SAMD9, SAMD9L, SAP30, SCG2, SCG5, SCGB2A1, SCNN1B, SCNN1G, SCUBE1, SEC14L4, SELENOW, SEMA3C, SEMA5A, SERPINA3, SERPINB8, SESN2, SFRP2, SGIP1, SHISA2, SIX2, SLAMF7, SLC15A1, SLC18A1, SLC23A3, SLC26A3, SLC26A7, SLC26A9, SLC28A2, SLC34A2, SLC35D3, SLC35E2B, SLC38A3, SLC38A5, SLC45A4, SLC5A1, SLC6A12, SLC6A14, SLC6A19, SLC6A20, SLC6A8, SLC7A11, SLFN11, SMIM24, SMOX, SNPH, SNRNP25, SOCS3, SOX2, SPIB, SPNS2, SPRY4, SSR4, SST, SSTR1, STAP1, STARD9, STAT1, STK40, SUCNR1, SULF1, SYCN, SYNJ2, SYNPO2, SYNPR, SYT4, TAMALIN, TAP1, TARS1, TCL1A, TDRD1, TENT5C, TGM2, THBS1, TLR10, TM4SF20, TM4SF4, TMED6, TMEM139, TMEM151A, TMEM37, TMEM63C, TMPRSS15, TNFAIP8, TNFRSF12A, TNFRSF17, TNFRSF18, TNN, TNS4, TPBG, TPH1, TPPP3, TPSB2, TRIM15, TRIM40, TRPC6, TSPAN2, TUBB2B, UBE2L6, UCP2, UGT1A6, UNC5D, VCAM1, VNN2, VPREB3, VSTM2A, VTCN1, VTN, WARS1, WFDC2, WSB1, XAF1, ZC3H12D, ZFAT, ZG16B, ZNF683, ZSCAN4

Column: NIHMS1529571-supplement-1529571_Supp_Tab1.xlsx-Human_Intestine-gene
Caption: in expression, seven encode gastrointestinal peptide hormones secreted by EECs12 (Figure 4b, Table 1, **Suppl. Table S1**)
Genes (494): A1CF, ABCB6, ABCC2, ABCG1, ABCG2, ABCG5, ABCG8, ABI3BP, ACAP1, ACKR1, ACOT2, ACSL1, ACSM1, ADAMTS1, AGXT2, AHCYL2, AIM2, AKR1B10, AKR1B15, AKR1C1, AKR1C2, AKR7L, ALDH1A1, ALDH3A1, ALDH3A2, ANGPTL4, ANXA10, ANXA13, APLNR, APOC1, APOC3, APOD, APOE, APOH, APOL4, ARHGAP30, ARHGDIB, ARHGEF28, ARHGEF5, ARX, ASGR1, ATOH1, ATP10B, ATP4A, ATP4B, ATP6V0D2, BAIAP2L2, BAMBI, BANK1, BHMT, BIRC3, BPIFB1, BTNL2, C11orf21, C1QA, C1QB, C1orf162, C2, C3, C5, C6orf141, CACNA1A, CACNA2D1, CALCRL, CAPN9, CARD11, CASP5, CASR, CCK, CCL18, CCL19, CCL20, CCL21, CCL24, CCL28, CCR6, CCR7, CD163, CD180, CD19, CD22, CD24, CD28, CD36, CD37, CD48, CD52, CD53, CD55, CD79A, CD79B, CDA, CDKL1, CDKN2B, CFI, CH25H, CHGA, CHI3L2, CHODL, CHRFAM7A, CHST12, CHST15, CIDEC, CIITA, CKMT1A, CKMT1B, CLC, CLCN5, CLDN2, CMA1, CNDP1, COL24A1, COL3A1, COL9A2, CORO1A, CPE, CR2, CRYAA, CSF2RB, CTH, CTSG, CXCL1, CXCL13, CXCL6, CXCL9, CXCR4, CYP1A1, CYP26B1, CYP2C19, CYP2D6, CYP2E1, CYP4F11, CYP4F3, CYP4V2, CYTH4, DAB2, DBNDD1, DEFB131A, DMRTA1, DNAH1, DOCK2, DOK3, DUOX2, DUOXA2, EFNA2, EGFL7, EGLN3, EGR1, EMCN, ENTPD5, ENTPD8, EPHA2, EPHB6, EPHX1, ERO1B, ESCO2, ESR2, ESRRG, ETV7, F13A1, F13B, F5, FADS2, FAM111B, FAM13A, FAM184A, FAT4, FCGR2A, FCGR2B, FCGR3A, FCMR, FCRL3, FCRL5, FCRLA, FDCSP, FER1L6, FKBP5, FN3KRP, FNDC1, FOLR2, FRMD1, FZD5, GABRE, GADD45A, GALNT8, GAST, GATM, GBP5, GCKR, GCLM, GFRA3, GHRL, GIMAP4, GIMAP7, GIP, GKN1, GKN2, GLDC, GMFG, GNLY, GPNMB, GSDME, GSTA1, GSTM3, GUCA2A, GZMK, HAP1, HAPLN3, HBA1, HCLS1, HCN4, HEPACAM2, HFE, HLA-DMB, HLA-DOA, HLA-DOB, HLA-DPA1, HLA-DQA1, HLA-DQA2, HLA-DQB1, HLA-DRB5, HLA-F, HLA-G, HMGCS2, HMOX1, HOMER2, HSD17B2, IFI27, IFI44, IFI6, IFIT1, IFITM1, IFITM2, IFRD1, IGLL5, IL17REL, IL21R, IRF4, ISL1, ITLN1, JAK3, KCNA3, KCND3, KCNG1, KCNH6, KCNJ15, KCNJ16, KCNK16, KCNK17, KCNN3, KDM8, KDR, KIF1A, KLF4, KLHL6, KLK1, KRABD1, KRT80, LAX1, LCN15, LCN2, LDHD, LHPP, LIPF, LMX1A, LOC389831, LPGAT1, LRG1, LRRC66, LSP1, LTB, LTF, LYNX1, MAFG, MAMDC4, MAP4K1, ME1, MELTF, METTL27, MLN, MMD, MMP12, MMP9, MNDA, MPST, MROH6, MS4A1, MS4A4A, MSLN, MSMB, MSR1, MST1, MT1F, MT1G, MT1H, MTRF1L, MUC20, MYLIP, MZB1, NAALADL1, NAT8, NBPF3, NCKAP5, NCMAP, NEU4, NLRP1, NNMT, NOMO3, NOS2, NOTUM, NPL, NPNT, NQO1, NQO2, NR0B2, NR3C2, NSG2, NTNG2, NUDT2, OLFML2B, ORAI2, P2RY2, PALM2AKAP2, PAPLN, PAPSS2, PAQR6, PAX6, PCLO, PCSK9, PDCD1, PDE6G, PDE8B, PDK4, PDPR, PDZK1IP1, PELI2, PGA5, PGD, PHGR1, PIM1, PKIB, PLA2G2D, PLA2G4C, PLEK, PLXNA3, PMP22, PNCK, PNPLA3, PNRC2, POSTN, POU2AF1, POU2F2, PPARG, PPARGC1A, PPP1R16B, PPY, PRKN, PRKX, PRSS1, PSCA, PTPN7, PTPRC, PTPRCAP, PTPRD, PTPRH, PYROXD2, RAC2, RAMP3, RAP1GAP, RASA4, RASSF2, RBP4, REC8, REG1B, REG4, RGS2, RGS4, RHOB, RHPN2, RIPOR2, RPL39, RPL9, RUNX2, S100G, S1PR1, S1PR4, SASH3, SCD, SCG2, SCG5, SCN3B, SCN4B, SELL, SEMA3C, SEMA6B, SEMA7A, SERPINA1, SERPINB5, SGK2, SGMS2, SH3YL1, SHC2, SHF, SHISAL1, SHROOM4, SLAMF7, SLC11A2, SLC16A13, SLC16A2, SLC16A3, SLC17A9, SLC18A1, SLC23A3, SLC26A3, SLC34A3, SLC35E2B, SLC37A2, SLC40A1, SLC43A2, SLC5A11, SLC5A12, SLC5A4, SLC7A5, SNX20, SOCS3, SPINK4, SPRED2, SREBF1, SRXN1, SST, ST6GAL1, ST6GALNAC1, STMN2, SULF1, SUSD2, SYT12, SYT7, TBC1D2, TCN1, TFF1, TFRC, THRB, TINAG, TJP3, TLR10, TM4SF4, TMED6, TMEM190, TMEM198, TMEM200A, TMEM236, TMPRSS15, TMPRSS6, TMSB4X, TNFRSF13B, TNFRSF17, TNFRSF21, TNFSF15, TOX2, TP53INP2, TPPP3, TPSB2, TPSG1, TREH, TRHDE, TRIM15, TRIM16, TRIM40, TRPC6, TRPM6, TRPV3, TRPV6, TTR, TUBA1A, TUBB2B, TXNDC5, TXNRD1, UBD, UCP3, UGDH, UGT3A1, USP2, VCAM1, VNN2, VPREB3, VTN, WDFY4, WDR72, WNT11, XKR9, ZC3H12A, ZFAT, ZFPM1, ZNF714

Column: NIHMS1529571-supplement-1529571_Supp_Tab2.xlsx-stomach_DEGs_down-Unnamed_1
Caption: stomach biopsies obtained from an ICRΔL/ΔL patient and an unaffected ICR+/+ sibling (Table 1; **Suppl. Table S2**)
Genes (13): CLDN5, GAST, GHRL, HLA-DOB, KIRREL2, KLK1, LY6K, MUC4, PCSK2, POU2AF1, RNASET2, SST, VTN

Column: NIHMS1529571-supplement-1529571_Supp_Tab2.xlsx-stomach_DEGs_down-Unnamed_4
Caption: stomach biopsies obtained from an ICRΔL/ΔL patient and an unaffected ICR+/+ sibling (Table 1; **Suppl. Table S2**)
Genes (250): A4GNT, ADAMDEC1, AKR1C2, AKR1C4, ALDOC, ALOX5, AOX1, APOC1, ARHGEF37, ARX, ASRGL1, AXIN2, BASP1, BEND3, BLK, BMF, BPIFB1, BTK, C3, CA1, CA12, CA8, CABLES1, CALY, CAPN9, CCHCR1, CCK, CCL19, CCL20, CCL24, CD180, CD19, CD22, CD27, CD48, CD5, CD79A, CD79B, CD83, CDH17, CDX1, CDX2, CEL, CELA2A, CES1, CGA, CHCHD10, CHGB, CHRDL2, CHRNA5, CIROZ, CLPS, CLRN3, CLTRN, CMTM7, COL22A1, CPNE7, CPXM2, CR2, CRELD2, CSF2RB, CSTB, CTRB1, CXCL1, CXCL13, CXCL5, CXCL6, CYBA, CYP1A1, CYP1B1, CYP4X1, DAB1, DEPP1, DERL3, DMBT1, DOK3, DPP4, DPP7, DUOX1, DUOX2, DUOXA2, EDN1, EEF1A2, ENTPD8, EPHB2, EPHX3, ETV1, FABP1, FAM3D, FAM43A, FCAMR, FCER2, FCN1, FCRL5, FCRLA, FFAR1, FGFBP1, FUT2, GABRP, GCK, GDA, GHRH, GPA33, GPR142, GPR15, GPRC5C, GPX7, GSTA1, HAP1, HBB, HDAC9, HEPACAM2, HLA-DQA1, HLA-DQB2, HMGCLL1, ICAM2, IGLL5, IL16, IRAG2, IRF4, ISL1, JSRP1, KCNK16, KCNMA1, KIAA0319, KIT, KLHL6, KLK1, KLK11, LCN2, LGALS2, LGALS9B, LHPP, LIPG, LRP4, LTB, LTF, MAB21L4, MEI1, MEP1A, MGAM, MIF, MMP7, MMP9, MS4A1, MT1X, MUC20, MYBPC1, MYBPC2, NCF4, NDUFA6, NDUFB2, NECAB2, NEURL3, NLRP7, NMUR2, NOXO1, NQO2, NUDT2, ODAM, OLFM4, PAX5, PAX6, PCSK1N, PDZK1, PIR, PIRT, PLA2G2D, PLCG2, PLEKHB1, PLEKHG6, PMM1, PNLIP, PNLIPRP2, PNPLA3, POLR3K, POU2F2, PPP1R14D, PRAP1, PRPH, PRRX1, PRSS1, PRSS2, PSCA, PTGDS, PTPRCAP, RAB6B, RAC2, REG3A, REG3G, RFTN1, RNF186, RPL41, RPS27, RTN1, S100A9, SAMD5, SCG5, SCNN1B, SCNN1G, SEC14L4, SEMA5A, SERPINA3, SFRP2, SLAMF7, SLC26A3, SLC26A7, SLC26A9, SLC34A2, SLC38A3, SLC38A5, SLC5A1, SLC6A12, SLC6A19, SLFN11, SNPH, SNRNP25, SPIB, SSR4, STAP1, SUCNR1, SULF1, SYCN, SYT4, TCL1A, TDRD1, TENT5C, THBS1, TM4SF20, TM4SF4, TMED6, TMEM139, TMEM151A, TMEM37, TMEM63C, TMPRSS15, TNFAIP8, TNFRSF17, TNFRSF18, TPPP3, TPSB2, TSPAN2, UCP2, UGT1A6, VCAM1, VPREB3, VTCN1, WFDC2, ZC3H12D, ZG16B

Column: NIHMS1529571-supplement-1529571_Supp_Tab2.xlsx-stomach_DEGs_up-Unnamed_1
Caption: stomach biopsies obtained from an ICRΔL/ΔL patient and an unaffected ICR+/+ sibling (Table 1; **Suppl. Table S2**)
Genes (8): APOA4, B4GALNT2, CHAC1, GGT1, GP2, SLC28A2, SLC7A11, TPH1

Column: NIHMS1529571-supplement-1529571_Supp_Tab2.xlsx-stomach_DEGs_up-Unnamed_4
Caption: stomach biopsies obtained from an ICRΔL/ΔL patient and an unaffected ICR+/+ sibling (Table 1; **Suppl. Table S2**)
Genes (207): ABCG8, ACOT2, ACSM1, ACTA2, ADAMTS15, AFG2A, ANGEL1, ANO7, APOL4, APOL6, ARHGEF26, ARSJ, ASCL1, ASPG, ASPHD2, ATF3, ATP13A5, ATP1A2, ATP4A, ATP4B, B3GALT5, B3GNT6, BATF2, BIRC3, CARTPT, CCL5, CCN2, CD36, CDCP1, CDH2, CEACAM1, CGREF1, CHN2, CKM, CMPK2, COL2A1, COL5A1, COL7A1, CPLX2, CPNE4, CRABP2, CRISPLD2, CTNNA2, CTSG, CXCL10, CXCL11, CXCL9, CYP3A5, DDC, DEFB1, DHRS9, DIO2, DNAJC12, DPYD, DUSP4, ECHDC3, EFR3B, ELAPOR2, EME2, EMP1, EPHA2, EPS8L1, EPSTI1, ESRRG, ETS2, F2RL1, F3, FADS2, FAM181B, FAM20A, FGA, FN1, FNDC1, FOSL1, FRMD3, FST, FSTL4, FZD8, GALNT13, GBP4, GBP5, GC, GIPR, GJA1, GPBAR1, GPR155, HAPLN1, HECW2, HEY1, HHIP, HK2, HSPA4L, IDO1, IFI44, IGFBP3, IGSF3, IL1B, IL1RN, IL22RA1, IRX2, ITGA2, ITGB6, JAG1, KCNH8, KCNJ16, LAMA3, LILRB5, LIPF, LMX1B, LRRC8A, MAFF, MALL, MAMDC2, MAOB, MCOLN3, MFSD2A, MME, MMP1, MMP10, MRO, MS4A2, MSR1, MXD1, MYD88, MYOCD, NES, NLRC5, NOMO3, NPY1R, NRG1, NUPR1, OAS3, OASL, OTC, PARP14, PCSK6, PDE4C, PEG10, PENK, PER3, PFN2, PHLDA2, PHLDB2, PLA2G2A, PLEKHG5, PLEKHH2, PLXNA3, PNP, PPARD, PRRT2, PTGER4, PXDN, QRFPR, RASSF6, RGS7BP, RHPN2, RPRM, RSAD2, SAMD9L, SAP30, SCG2, SCUBE1, SEMA3C, SERPINB8, SESN2, SGIP1, SHISA2, SIX2, SLC15A1, SLC18A1, SLC23A3, SLC28A2, SLC35D3, SLC45A4, SLC6A14, SLC6A20, SMOX, SOCS3, SOX2, SPNS2, SPRY4, SSTR1, STAT1, STK40, SYNJ2, SYNPO2, SYNPR, TAMALIN, TAP1, TARS1, TGM2, TNFRSF12A, TNN, TNS4, TPBG, TRIM15, TRIM40, TRPC6, TUBB2B, UBE2L6, UNC5D, VSTM2A, WARS1, WSB1, XAF1, ZFAT, ZSCAN4

Column: NIHMS1529571-supplement-1529571_Supp_Tab2.xlsx-intestine_DEGs_down-Unnamed_1
Caption: stomach biopsies obtained from an ICRΔL/ΔL patient and an unaffected ICR+/+ sibling (Table 1; **Suppl. Table S2**)
Genes (17): ABCC2, ABCG5, ABCG8, AKR1C1, AKR1C2, CCK, CNDP1, CYP26B1, ESRRG, GHRL, ISL1, PPARGC1A, PPY, SCD, SHISAL1, SLC5A11, ST6GALNAC1

Column: NIHMS1529571-supplement-1529571_Supp_Tab2.xlsx-intestine_DEGs_down-Unnamed_4
Caption: stomach biopsies obtained from an ICRΔL/ΔL patient and an unaffected ICR+/+ sibling (Table 1; **Suppl. Table S2**)
Genes (172): A1CF, ABCB6, ABCG1, ABCG2, ACSL1, AGXT2, AHCYL2, AKR1B10, AKR1B15, AKR1C1, AKR1C2, AKR7L, ALDH1A1, ALDH3A1, ALDH3A2, ANXA10, ANXA13, APOD, APOH, ARHGEF5, ARX, ASGR1, ATOH1, BAIAP2L2, BAMBI, BHMT, BTNL2, C5, C6orf141, CACNA1A, CACNA2D1, CAPN9, CASR, CCL24, CD55, CDKL1, CDKN2B, CHODL, CHRFAM7A, CKMT1A, CKMT1B, CLCN5, CPE, CTH, CYP1A1, CYP2D6, CYP4F11, CYP4F3, CYP4V2, DBNDD1, DEFB131A, DMRTA1, ENTPD5, ENTPD8, EPHA2, EPHB6, EPHX1, ESCO2, F13B, F5, FAM184A, FZD5, GADD45A, GAST, GATM, GCKR, GCLM, GFRA3, GIP, GSDME, GSTA1, GSTM3, HAP1, HCN4, HEPACAM2, HSD17B2, IFRD1, ITLN1, KCNH6, KCNK16, KIF1A, KLF4, KLK1, LDHD, LHPP, LRRC66, MAFG, ME1, MMP9, MPST, MSMB, MTRF1L, MYLIP, NAALADL1, NCKAP5, NQO1, NQO2, NR0B2, NR3C2, NTNG2, NUDT2, P2RY2, PAPSS2, PAX6, PCLO, PCSK9, PDE8B, PDPR, PELI2, PGD, PIM1, PNPLA3, PPARG, PRKN, PTPRD, PTPRH, RAP1GAP, RASA4, RBP4, REG4, RGS2, RGS4, RHPN2, RPL39, SCD, SCG2, SCG5, SCN4B, SEMA6B, SERPINB5, SGK2, SGMS2, SH3YL1, SLC23A3, SLC26A3, SLC5A12, SLC5A4, SPINK4, SPRED2, SREBF1, SRXN1, SST, SULF1, SYT7, TBC1D2, THRB, TINAG, TJP3, TM4SF4, TMED6, TMEM190, TMEM198, TMPRSS15, TNFSF15, TP53INP2, TPPP3, TPSB2, TRHDE, TRIM15, TRIM16, TRIM40, TRPM6, TRPV3, TTR, TXNRD1, UGDH, UGT3A1, USP2, VTN, XKR9, ZFPM1, ZNF714

Column: NIHMS1529571-supplement-1529571_Supp_Tab2.xlsx-intestine_DEGs_up-Unnamed_1
Caption: stomach biopsies obtained from an ICRΔL/ΔL patient and an unaffected ICR+/+ sibling (Table 1; **Suppl. Table S2**)
Genes (21): ATP10B, C3, CCL18, CXCL1, CXCL6, DUOX2, DUOXA2, EGLN3, EGR1, FKBP5, LCN2, LRG1, NOS2, PDK4, REG1B, SLC16A3, SLC17A9, SLC7A5, SOCS3, TFRC, TREH

Column: NIHMS1529571-supplement-1529571_Supp_Tab2.xlsx-intestine_DEGs_up-Unnamed_4
Caption: stomach biopsies obtained from an ICRΔL/ΔL patient and an unaffected ICR+/+ sibling (Table 1; **Suppl. Table S2**)
Genes (237): ABI3BP, ACAP1, ACOT2, ACSM1, ADAMTS1, AIM2, ANGPTL4, APLNR, APOC1, APOC3, APOE, APOL4, ARHGAP30, ARHGDIB, ATP4A, ATP4B, ATP6V0D2, BANK1, BIRC3, BPIFB1, C1QA, C1QB, C1orf162, C2, CALCRL, CARD11, CASP5, CCL19, CCL20, CCL21, CCL28, CCR6, CCR7, CD163, CD180, CD19, CD22, CD24, CD28, CD36, CD37, CD48, CD53, CD79A, CD79B, CDA, CFI, CH25H, CHGA, CHST12, CHST15, CIDEC, CIITA, CLDN2, CMA1, COL24A1, COL3A1, COL9A2, CORO1A, CR2, CRYAA, CSF2RB, CTSG, CXCL1, CXCL13, CXCL9, CXCR4, CYP2E1, CYTH4, DAB2, DOCK2, DOK3, EFNA2, EGFL7, EMCN, ESR2, F13A1, FADS2, FAM13A, FAT4, FCGR2A, FCGR2B, FCGR3A, FCRL5, FCRLA, FN3KRP, FNDC1, GABRE, GBP5, GIMAP4, GIMAP7, GKN1, GKN2, GLDC, GMFG, GPNMB, GUCA2A, GZMK, HAPLN3, HBA1, HCLS1, HLA-DMB, HLA-DOA, HLA-DOB, HLA-DQA1, HLA-DQA2, HLA-DQB1, HLA-DRB5, HMGCS2, HMOX1, HOMER2, IFI44, IFITM1, IGLL5, IL21R, IRF4, JAK3, KCNA3, KCND3, KCNG1, KCNJ15, KCNJ16, KCNN3, KDR, KLHL6, KRT80, LAX1, LIPF, LMX1A, LPGAT1, LSP1, LTB, LTF, MAMDC4, MAP4K1, METTL27, MMD, MMP12, MNDA, MS4A1, MS4A4A, MSLN, MSR1, MST1, MUC20, NAT8, NEU4, NLRP1, NNMT, NOMO3, NOTUM, NPL, NPNT, OLFML2B, ORAI2, PALM2AKAP2, PAPLN, PAQR6, PDCD1, PDE6G, PDZK1IP1, PKIB, PLA2G2D, PLA2G4C, PLEK, PLXNA3, PMP22, PNCK, PNRC2, POSTN, POU2AF1, POU2F2, PPP1R16B, PRKX, PRSS1, PSCA, PTPN7, PTPRC, PTPRCAP, PYROXD2, RAC2, RAMP3, RASSF2, REC8, REG1B, RHOB, RIPOR2, RUNX2, S100G, S1PR1, S1PR4, SASH3, SCN3B, SELL, SEMA3C, SEMA7A, SERPINA1, SHC2, SHF, SHROOM4, SLAMF7, SLC11A2, SLC16A13, SLC16A2, SLC18A1, SLC34A3, SLC37A2, SLC40A1, SLC43A2, SNX20, ST6GAL1, STMN2, SUSD2, SYT12, TFF1, TMEM200A, TMPRSS6, TMSB4X, TNFRSF13B, TNFRSF17, TNFRSF21, TOX2, TPSG1, TRPC6, TRPV6, TUBA1A, TUBB2B, TXNDC5, UBD, UCP3, VCAM1, VPREB3, WDFY4, WDR72, WNT11, ZC3H12A, ZFAT
